Gene lists read by software from the paper's tables and supplementary files (Rummagene). Names were converted to human gene symbols, whatever the organism studied; row order is not kept.

Genes (186): ABCB11 ABCB6 ABCG8 ABI2 ACVR2A ALPI ARL4C ARMC9 ATIC ATP5MC3 B3GNT7 BCAS3 CA5B CAPG CASP8 CCDC148 CCDC150 CCNT2 CDCA7 CERS6 CFAP221 CGB1 CGB2 CHRNG COA5 COL4A4 COX5B CRIM1 CRYBA2 CSHL1 CSRNP3 CT45A5 CT45A6 CT47A1 CT47A10 CT47A11 CT47A2 CT47A3 CT47A4 CT47A5 CT47A6 CT47A8 CT47A9 CYP27C1 DBI DES DHRS4L2 DLX1 DQX1 DRC11 DUSP28 DUX4 EIF2AK3 EPC2 ERCC3 FAM90A9 FARP2 FEZ2 FIGN FOXD4L4 GAGE12B GAGE12G GAGE12H GAGE13 GAGE2A GAGE2B GBA1 GIGYF2 GLS GMCL1 GMPPA GOLGA8F GOLGA8G GPR155 GPR39 HEATR5B HOXD1 HOXD12 HPR IFITM1 IHH IL36R INO80B INSIG2 ITGAV KANSL3 KCNJ3 KDM3A KLF7 KYNU LIMS3 LRRC37A3 LRRTM1 LRRTM4 LY75 MALL MARCO MAT2A MBD3L3 MEIS1 MLPH MOGS MSH2 MSH6 MXD1 MZT2A NDUFA10 NMUR1 NR4A2 NRP2 NXPH2 OSBPL6 PARG PASK PIKFYVE PILRB PLCD4 PLEKHB2 PMS1 POLR1B POLR2J3 POTEE POTEF PPP3R1 PRAMEF17 PRAMEF18 PRAMEF19 PRAMEF20 PRAMEF4 PRKAG3 PRPF40A PTCD3 PTPN4 RAB1A RAMP1 RAPGEF4 RAPH1 RBM44 RBMS1 REV1 RFX8 RUFY4 SCLY SCN9A SFTPB SLC1A4 SLC38A11 SLC4A5 SLC8A1 SNORC SOWAHC SP3 SPATA31D3 SPATA31D4 SPR ST6GAL2 STAM2 STRN TBC1D3 TBC1D3B TBC1D3C TBC1D3F TEX261 THAP4 THSD7B TIMCC TLK2 TLX2 TMEM178A TMEM37 TMSB10 TRABD2A TRAK2 TRIM49D2 TTC31 TTL TTLL4 UBR3 VCX2 VCX3B WNT10A ZDBF2 ZNF514 ZNF804A ZNG1F ZRANB3
Column: Table6.xlsx-HsBrain_vs_HsLung-Unnamed_9

Paper: PMC12920180
